Paper: PMC9477733
Source: Rummagene, which extracts columns of genes from supplementary tables. Genes are given as human symbols even where the study used another organism, and not in the table's order.

Column: 41586_2022_5154_MOESM3_ESM.xlsx-TableS7_124genes-Gene
Caption: our knowledge, the largest cancer and prostate cancer genomics data for sub-Saharan Africa, including **1**  Supplementary Tables 1–12
Genes (120): ACP3, AKR1C1, AKR1C2, AKT2, APC, ARID1B, ASXL1, ATAD1, ATAD2B, ATM, ATP2B2, ATRX, BCL3, BRAF, BRD4, CBX3, CDK12, CDKN1B, CHD3, CHD4, CHRNB2, CIC, CNOT1, CSNK1E, CSPG4, CUL2, DDX4, ELK4, ELN, ERF, FIP1L1, FOXA1, FOXP1, GSTA2, GYPA, GZMB, GZMH, H1-4, HLA-A, HLA-B, IKZF1, IL6ST, IRF4, ITFG1, IVL, JAK3, KCNH8, KDM6A, KIT, KMT2C, KRAS, KRTAP1-1, KRTAP1-3, KRTAP10-6, KRTAP5-11, LRP1B, MACROD2, MCF2L2, MFF, MGA, MPDU1, MTCH2, MTHFD1L, MTOR, MUC17, NDC80, NDST4, NEDD4L, NOTCH2, NTRK3, NUCKS1, OSBPL10, OTUD7A, PAPSS2, PBRM1, PDE4D, PDE4DIP, PDGFB, PIBF1, PIK3R1, PLXNA4, POLR2F, POMZP3, PRDM16, PSG6, PTEN, PTP4A1, PTPRD, RABGAP1L, RBFOX1, RERE, RGS7, RNF43, ROBO2, ROMO1, RPN1, RUNX1T1, SCAI, SENP3, SKIL, SLC45A3, SMARCA4, SORCS2, SPOP, STAT3, TDG, TENM4, TENT4B, THADA, TP53, TYW1, UBXN8, UTRN, VWC2, WDR74, ZFP36L2, ZMYM3, ZNF443, ZNF492, ZNF814
